Paper: PMC11236322
Source: Rummagene, which extracts columns of genes from supplementary tables. Genes are given as human symbols even where the study used another organism, and not in the table's order.

Column: aging-16-205966-s003.xlsx-Supplementary_Table_2-Supplementary_Table_2_A_list_of_significantly_prognostic_genes_identified_by_univariate_Cox_regression_analysis
Genes (62): LNPEP, BMAL1, SPOCK2, CD3G, ARID1B, RNPEPL1, ISG20, TRAT1, CHD3, ADCY7, SBNO2, EMB, SUSD3, FOXO1, CCR7, ALOX5AP, SH2D1A, XPC, WNK1, TSC22D4, JAK1, ZFYVE28, STK39, LTB, PYHIN1, ARRDC3, EOMES, BTN3A3, LIMD2, VPS13B, NECAP1, EIF4E3, ZNF407, IL27RA, CD40LG, PPP1R2, BLTP1, KAT6A, DIAPH1, GPR171, GZMB, SPG11, ICOS, MLLT3, CXCL13, GPATCH8, CD2, S1PR4, RNF167, ANO9, PSIP1, GPS2, FXYD5, JADE2, ZNF831, SLFN5, CD226, SRGAP3, PLEKHF1, PRDM2, SLAMF1, IFNG
